Paper: PMC11063908
Gene lists read by software from the paper's tables and supplementary files (Rummagene). Names were converted to human gene symbols, whatever the organism studied; row order is not kept.

Column: main.nxml-Table_1-Gene_SYMBOL_target_genes
Genes (21): ADORA1, CDKN1A, CDKN2B, COL2A1, FABP2, FOXP3, FST, ID1, IGLL1, IL10, IL17A, IL23A, JUNB, MYC, PTHLH, RGCC, RRAD, SERPINE1, SNAI1, VEGFA, WNT7B
